Paper: PMC5563507
Gene lists read by software from the paper's tables and supplementary files (Rummagene). Names were converted to human gene symbols, whatever the organism studied; row order is not kept.

Column: 41467_2017_380_MOESM2_ESM.xlsx-Sheet1-Unnamed_4
Caption: RNA-Seq and JunB ChIP-Seq or downloaded from the NCBI SRA database (see Supplementary Data **1**)  Supplementary Data
Genes (7): BATF, FOSL2, IRF4, JUNB, JUND, RORC, STAT3
